Source: Rummagene, which extracts columns of genes from supplementary tables. Genes are given as human symbols even where the study used another organism, and not in the table's order.

Genes (305): TRIM27, SOX21, CCR4, PTPRB, DDIT3, GRM3, MACC1, SALL4, FES, NSD1, NSD2, KMT2B, CD58, RRAS2, YES1, RAF1, KRAS, SMARCA4, BCOR, PIK3CG, MRTFA, SKI, NT5C2, KDM5A, FGFR2, CIC, BCL2L12, N4BP2, CAMTA1, AXL, NFKB2, DUSP4, MYB, ROBO2, ESCO2, FGFR1, ANKRD11, RAC2, BLM, RHEB, MYC, PIGA, HEY1, MGA, TNFAIP3, ERBB2, CDK12, H1-4, RECQL4, CDK4, PATZ1, APOBEC3B, MTAP, CDC42, MECOM, VHL, EP300, TFEB, PTPN6, CSMD3, PTEN, LRP1B, MLF1, SUZ12, CNOT3, XPC, NFATC2, GLI1, SMC1A, PTK6, NPM1, DDX3X, BUB1B, ERBB3, SUFU, CREB1, PDGFB, GNB1, FANCD2, CD28, ERRFI1, CTLA4, CDK6, SDHB, PMS2, NOTCH4, EBF1, ETV4, SF3B1, CARD11, RAD21, EIF3E, BCR, CRLF2, TRRAP, TGFBR2, LYN, PIK3CA, ARHGAP26, MGMT, ID3, ERBB4, SSX4, ARHGEF10L, TBL1XR1, HNRNPA2B1, MTCP1, CD74, RBM10, ARAF, GPC3, WWTR1, PAX5, CCND3, POU5F1, TAF15, KMT2C, ERCC2, ETV1, NF2, SMC3, IDH1, ZNF521, HMGA2, GPC5, RAD50, BCL2, MLH1, ACVR1, PRDM16, RPL10, HOXA13, BARD1, MTOR, MUC16, ARHGEF10, POLD1, FEN1, SDHAF2, CD79A, NCOA2, ECT2L, UBR5, INSR, MYH9, KNL1, SOX2, CHD2, NSD3, RHOH, RUNX1T1, ATP2B3, RECQL, CBFA2T3, PRDM2, ETNK1, CXCR4, GATA3, STAT6, FLT1, CCNB3, FGFR4, DAXX, IL3, CASP9, MAPK1, SMAD2, FBLN2, TNFRSF14, RTEL1, LRIG3, RAC1, PMAIP1, WRN, NOTCH2, IRF8, FAS, GNAQ, RSPO3, EWSR1, TLX1, SOX17, RARA, MOB3B, ARID4A, WAS, BBC3, EGR1, CCND2, SETDB2, PPM1D, POLG, KLF6, MYD88, CDKN2A, IGF1R, CUX1, SS18, FOXP1, ERCC5, PHF6, MDM2, XRCC2, CDKN1B, PTPN1, WIF1, PAX3, PDGFRB, NDRG1, CYSLTR2, BCL3, KLF5, TFE3, GATA1, ATP1A1, PPP2R1A, EXT1, MITF, SPEN, VEGFA, FURIN, FGFR3, FANCG, TGFBR1, AMER1, RAP1GDS1, PREX2, PPARG, GNAS, CDKN2B, RAD51, WHR1, RAD51D, FANCA, BRIP1, BMPR1A, ACVR2A, FLT4, KSR2, PABPC1, ERF, AFF4, ZNF331, SSX2, NTRK3, ETV6, LTB, ATP6V1B2, LPP, SHOC2, H3C2, AKT2, PTPN2, KAT6B, IRF1, CPEB3, BRAF, CHD4, MGAM, LARP4B, TLX3, ZRSR2, BRCA1, HOXA9, PRKCI, PLAG1, TCF7L2, CASP8, KDM5C, RB1, TENT5C, CTNNB1, SSX1, HOXA11, CUL3, PIK3CD, PTPRD, NFKBIE, CDH17, CRBN, ARHGEF28, GNA12, AR, KDM6A, SLFN11, RRAS, RSPO2, SETBP1, CCNE1, CBLC, SMAD4, IDH2, IKZF3, AURKA, NAB2, NBN, IRS2, MALT1, MAP3K14, CSF1R, BAX, CTNND2, RPL22, CEBPA, HMGA1
Column: 41525_2020_159_MOESM9_ESM.xlsx-IR1_CNA_cancer-Supplementary_Data_8_Mutations_and_CNAs_associated_with_IR_clusters
Caption: compared the frequency of gene mutations in tumors in the two clusters (Supplementary Data **8**)  Supplementary Data 8

Genes (278): CDKN1B, CNOT3, ZNF521, CD79B, PREX2, ARID2, ARHGAP26, PABPC1, TEC, BAP1, EZH2, EGR1, ERBB2, CCNB3, H1-3, GTF2I, RIT1, TBL1XR1, POU5F1, SMYD3, RAD21, STAT5A, CREB3L2, HIP1, TLX3, IGF1R, TPM3, NTRK3, PIK3CA, PRKCI, GNA12, EBF1, IGF2BP2, KDM5A, AXIN2, IRF1, BRIP1, PAX5, MDM2, BLM, IKZF3, FGF19, RAD51D, KAT7, CCND2, KRAS, KMT2D, SS18, PDCD1, JARID2, SMARCE1, JAK2, MCL1, BCL2L12, RECQL4, ATP1A1, IL3, FLT4, NOTCH2, ETV5, CCR7, CCND1, MAP2K1, ARID4B, SPOP, CAMTA1, SOX9, LTB, PPM1D, CUL3, PMS2, WT1, KMT2C, SP140, FH, RECQL, CHD2, CD58, AFF4, MYC, CHD4, PTPN6, ARHGEF10L, SMAD3, PBRM1, ARID3A, NF1, PBX1, ARNT, POT1, GNA13, HOXB13, RAD50, FURIN, NCOA2, FEV, CSMD3, ASXL1, SMO, HMGA1, HDAC7, SF3B1, TRIM24, EZH1, RAC2, IRS1, BRAF, CDH17, PSIP1, BCL9, MOB3B, ERBB4, IDH2, SDHC, WIF1, TGFBR2, LPP, KLF5, ERRFI1, PGBD5, RPTOR, PDGFRB, CLTC, IKBKE, FANCG, AXIN1, SUZ12, POLD1, CSF1R, STAT5B, RSPO2, CDK6, LMO2, CDKN2B, MAP2K4, ELK4, SSX2, PARP1, MTCP1, PTPRD, VAV1, FCRL4, IDH1, NBN, FGF3, NRG1, MUC4, ETV4, PTPN1, BCL2, MTAP, WHR1, PPP2R1A, CNTNAP2, TP63, SPRTN, SGK1, H3C2, AKT3, INHA, PDCD1LG2, AMER1, SRSF2, NTHL1, GRM3, TNFAIP3, SMAD4, H1-4, UBR5, DDB2, CDKN2A, CDK12, BAX, NOTCH4, CD274, SMAD2, TRRAP, CASP8, DDR2, PAX3, HMGA2, TRIM27, SETBP1, SND1, HDAC4, POLG, RRAS, NTRK1, PTPRC, AXL, MDM4, BCL6, MECOM, BRCA1, ETNK1, CUX1, ARID3B, SMARCD1, CREB1, ACTG1, ARHGEF10, H3-3A, BARD1, ATF1, EXT2, H1-5, MAP3K13, TSC2, EP300, TAF15, E2F3, XPC, SLFN11, CARD11, FGF4, SETDB1, RHEB, CCNC, NFE2, CYLD, MET, NDRG1, TENT5C, CD28, NSD1, PTPRB, AKT2, MALT1, EIF3E, RUNX1T1, KMT2B, SOX2, MGAM, ETV6, RUNX1, H3-3B, NCSTN, USP8, PIK3CG, DEK, ATP2B3, HGF, EXT1, FES, STAT3, PRKAR1A, FCGR2B, DDX5, FGFR4, XRCC2, ZNF331, PMAIP1, TRAF7, CREB3L1, ABL2, CD74, MYH9, CEBPA, RPL10, ELF3, NUF2, NPM1, MYB, PML, MLF1, TRAF5, MITF, FLCN, SBDS, CTR9, CDC73, ERBB3, HEY1, CTLA4, ACKR3, NCOR1, DNMT3B, RARA
Column: 41525_2020_159_MOESM9_ESM.xlsx-IR2_CNA_cancer-Supplementary_Data_8_Mutations_and_CNAs_associated_with_IR_clusters
Caption: compared the frequency of gene mutations in tumors in the two clusters (Supplementary Data **8**)  Supplementary Data 8

Genes (1485): SEC22B, MRPS18C, U2AF1L4, SEC23IP, HMGCS2, KHDRBS1, RBMX2, POU5F1, DAP3, ELAC2, NOC4L, PDCD7, MRPS11, RBM15, DDX41, TIAL1, NUMA1, PRP4K, TSEN2, CLTC, DDX17, MAZ, CCDC86, U2AF1, ZCCHC3, POP1, DDX3X, NACA2, RPS27L, THOC7, CHERP, STRBP, ATXN2, HMGB1, YBX2, TSNAX, YLPM1, AEN, VPS35, ISG20L2, RPS28, ILF3, PDXK, XPOT, PCID2, MRPL28, MTCH2, CPSF2, YARS2, VARS1, ZFP36, UGDH, GTF2F1, GPATCH8, RAVER1, CCT7, ZRANB2, EXOSC1, TSFM, ACTR3, PHF5A, NOP16, PRDX5, TUT7, NME1-NME2, BUD31, VPS29, WARS1, PSMC1, DDX6, FASTKD4, RPL32, SLC25A11, SUPT6H, TXN, RPL21, MTPAP, ZMAT3, CCAR1, CRKL, CEBPZ, SPATS2, RBM27, MRPL27, ZC3H7A, GNL2, SNRPD2, OASL, MYO1C, ACAT1, XRCC5, TECR, DHX30, DHX36, TES, FLYWCH2, RPS12, NXF1, SUPT16H, EMG1, RBMS2, REXO4, WBP4, HNRNPH1, UBE2L3, NGDN, RBM14, CNOT4, NCBP3, SNRPN, PPRC1, TRUB2, SRSF7, MAK16, APEX1, RBMS1, ZYX, P4HB, PAPOLA, CELF4, CELF5, XPO1, WDR6, DCD, RPL12, PPIG, GCN1, POLR1F, HNRNPM, CCT4, BCCIP, A1CF, BCAS2, CELF6, HK2, CSTF1, RPL35, NKAP, SRPK3, CPSF1, EIF4H, ERP29, RPS20, RPL8, DBR1, MRPL13, LRPPRC, OTUD4, LRRC59, PCBP3, PUM3, NARS1, LSM10, PRPF4, PPIL3, APEH, NOMO3, SNRNP27, MRPL42, EIF3E, FMR1, LSM3, HMGB3, CHTOP, SSRP1, TFB1M, MBNL2, NGRN, MRPS7, RAN, SYF2, ZC3H15, SBDS, HUWE1, SMNDC1, MYBBP1A, HSPD1, FXR1, PDCD6IP, LARP4B, DDX5, PRPF40B, RPL7A, NOVA1, RPL24, RBM38, IVNS1ABP, RPL36A, ZNF326, RPL14, CDKN2A, SAMD4A, KPNB1, TMEM33, ANP32A, CDC5L, EEF2, ANP32B, PRRC2C, TOP1, TBL2, LSM5, ABT1, HKDC1, GTPBP10, DYNC1LI1, WDR5, CORO1C, DDOST, ESRP1, DDX31, CS, MTO1, PRPF40A, TWF2, FARSB, MSN, GFM1, POLRMT, CDC42EP4, PUF60, PPP1R8, FLNB, SAFB2, FLNA, C11orf68, PPA1, DMGDH, EIF5A2, SHMT2, GDI2, YBX1, MMS19, PTBP2, RAB7A, ESS2, EEF1A2, TXNRD1, DDX56, FYTTD1, LLPH, MRM3, PEF1, CCDC12, SSR4, CNN3, ATP1A1, ZC3H14, YTHDF3, RBMY1A1, TXNL4B, TAF15, DUT, TRAP1, EIF5A, LSM6, S100A16, SNRNP35, ATP5F1C, HNRNPCL1, RBM7, DHCR7, WBP11, RBM46, CAP1, RBFOX3, AHCY, CHD2, RSRC1, CPEB1, DDX42, TFB2M, EIF1, RPL29, TSLIG3B, FAU, CCT5, LUC7L, RCC1L, TCERG1, C4BPA, WDR75, HSPA1B, ANXA11, ETF1, PGAM1, LAS1L, LSM4, SUMO2, YWHAE, BZW2, RBM42, PAICS, XIRP1, PDAP1, PKM, MDN1, API5, PCBD1, NOL6, GEMIN5, XRN1, RBM8A, ZNF768, NUP160, ABCD3, H2BC13, PSIP1, POLR2C, SRP14, NUDT21, HNRNPK, RBMS3, PRMT1, RBM4B, CPNE3, IGF2BP2, NCAPD2, DDX24, MAP4, TARS1, SF3B1, ERI3, RPS4X, PCDHGA9, PRPF39, NOP58, SUPT5H, JMJD6, NAP1L4, BYSL, POLR2D, GRWD1, PTPN1, DEK, SRPK1, MARK2, RPP30, RPN1, RPS17, NOP14, RPL27A, YTHDF2, CKAP4, FAM133B, METTL16, RTRAF, KARS1, CLIC1, INTS6, ARHGDIA, ACTN1, ESRP2, PDIA3, ARF1, APRT, SELENOH, DNAJC17, NOLC1, RRP12, MRPS9, AKR1C3, ALDH18A1, VDAC3, TRIM28, LRRC47, DDX28, BUB3, STIP1, RRP1B, SNTB2, HSPB1, LARS1, CRNKL1, HACD3, MRPL41, HLA-A, RBM34, STXBP1, LASP1, GTF2F2, STRAP, HNRNPH3, DUSP14, DDX10, POLR2J, RPL13A, ELAVL4, DAZ2, PRKDC, LDHB, UBAP2L, SLU7, POLR2L, MAGOH, PRPF38B, LDHA, CAPZA1, FARSA, SNRPD3, UBE2I, LBR, RPS3, NVL, MAPRE1, RIMS1, PWP2, PHB1, SUMO1, VDAC1, SCNM1, WDR77, DNAJC2, HINT1, DNAJC21, TCEA1, PABPC3, HOXB6, RPL7L1, SNRPE, CNOT1, MRPL3, ZNF207, CSTF3, KPNA2, SEC61B, DDX27, SMU1, EIF3G, HNRNPAB, TACO1, RPS2, DDX20, C2orf15, FUBP3, MRPL9, THRAP3, CWC22, EPRS1, RPL10A, RRP15, NUSAP1, RPL3, TRA2B, HSPA5, SRSF5, HMGB2, EWSR1, CCDC9B, MRPL11, DAZ3, FKBP4, PDCD11, CFAP65, MEX3C, UBE2O, RBMY1D, PLS3, BZW1, IMP4, C12orf43, SPOUT1, DHX8, PCSK9, EPPK1, IMP3, YTHDC1, PHF6, PABPN1, MOV10, NUP42, HNRNPLL, DDX52, EIF2A, MRPL43, SDHA, SNRPA1, SNRNP25, FTSJ3, WDR43, PPP1R10, XPO5, HMG20B, SYNE1, EIF6, SECISBP2L, IPO4, CWC15, MKRN2, AKAP8, CSTF2T, NOL3, PARK7, SNIP1, TLN1, SRRM4, HNRNPA3, SSB, SSR1, MRPS35, GNL3, HADHB, RBMY1F, RBM10, PGK1, RIDA, PARP12, ZC3H11A, ESF1, TPI1, LARP1, DHX29, H1-2, ZFR, RPS18, GPX4, DAD1, LIN28A, ECH1, SARNP, NIT2, COASY, C14orf93, RAP1A, PRDX6, PEBP1, TUT1, NIP7, SAFB, CHLSN, EIF5, EIF3D, UTP23, RTN4, WDR3, SRSF4, CPEB3, TIA1, APOBEC3F, MAT2A, RPUSD4, PPAN, RRP9, DDX23, FASN, RBM41, MRPS23, RC3H2, YTHDC2, LSG1, RPL23, C1orf52, RBM3, FASTKD3, TRPT1, ANKRD17, MRPL37, MARS1, CSNK1E, CLK4, RARS2, PSAT1, UTP20, ELAVL1, CAND1, PCBP2, HSP90AB1, FMC1-LUC7L2, DHX15, UPF1, ZCRB1, PPHLN1, UTP6, PIN4, GPATCH1, YARS1, EZR, ZNF638, PRAF2, PYM1, PFKP, RDX, GAPDH, DNM1, QKI, CHCHD1, LARP7, RPLP0, TUT4, CDK13, MECP2, NOL8, ZCCHC9, PSMA2, RBMY1B, SMG1, RBM23, MATR3, RPF2, JUP, PPP1CC, MRPL2, TRMT112, PAFAH1B1, UBTF, DCN, AKR1A1, GOLGB1, RALY, PURB, LAMP1, TNRC6A, TTF2, PLEC, ZBTB11, PRKRA, ZFP36L2, ASNS, RBM28, PPP2CA, HELZ2, U2AF2, ANKHD1, RPL35A, NUP155, SAMSN1, ADD1, ELAPOR1, NKRF, SRSF3, MRPL4, POLR1G, RPL7, WDR46, RPS5, RALYL, ZC3H13, GEMIN7, RBM47, CBX3, RBM12, SUB1, PPP2R2A, FBL, ZNF138, SLC1A5, RPL38, NHP2, IGF2BP3, HTATSF1, GIGYF2, PRR3, DIAPH1, HSPE1, MYEF2, CACYBP, EIF2S1, ACTB, ADAR, S100A4, SF3B4, LIN28B, VCL, TXNL4A, LSM2, GAR1, RNPEP, RBM45, PPP2R1A, CANX, SRSF9, TSR1, RPL27, OLA1, RRP7A, VIM, DHX35, SF3B5, POLR2E, STAU1, CELF3, MEX3A, HNRNPDL, ACSL3, EIF4G2, GSPT1, G3BP2, EFTUD2, SLC25A6, DDX1, PRDX1, ZNF579, UTP11, RRP8, PGD, MDH1, KHSRP, TCF25, HSP90AA1, RRM1, GPATCH4, RSRC2, RBM15B, RAMAC, ASS1, RNPS1, ZNF593, CPEB4, MRPS5, UBFD1, PABPC4L, CCAR2, RBMY1J, SNRPF, DIDO1, HNRNPA2B1, ZMAT2, DUS3L, HSP90B1, SDAD1, BMS1, EXOSC9, ASCC3, RPL36, NCBP1, PEG10, CPEB2, DDX18, SEC23A, SRSF12, SF1, POLR2A, PA2G4, NUCLEOLIN, DDX47, PATL1, MRPL40, RPS24, EIF2S2, MCM6, ZNF346, RPS23, RACK1, PPIA, CDK11B, SF3B2, LARP1B, GRN, UTP14C, PPIE, CPSF6, SPATS2L, POLR1E, ACLY, CIRSR, SRP19, ZC3HAV1, ZC3H18, SNRNP40, FASTKD5, NMT1, UTP15, HSPG2, NSUN2, RPUSD2, SMN1, GPI, CISD2, RPP25, RPL23A, LSM14A, UBC, KRR1, SRRM2, SON, PTRH1, CKB, IARS1, RPS13, DAZ1, ENO1, SRRM1, USP7, USP10, ENOX1, SRRT, TCOF1, POLR2K, PQBP1, ZNF622, EIF3L, SNW1, NOL12, CD2BP2, POP7, STT3A, UBE2D1, PSMB5, PCF11, SNRNP200, IPO7, PTCD2, NOVA2, TNRC6B, TRMT6, NUDT16L1, AP2A1, SEC24C, YWHAZ, GOT2, EIF4A3, PDIA4, RBPMS, UBAP2, KRT18, MCM3, SORBS2, RBM6, DHX33, SNRPG, TUBB, RPL11, CHD3, YWHAG, CCDC9, SRP54, COL14A1, DHX57, EIF3B, XRN2, PSMD4, MSI1, H1-0, HNRNPA1L2, MTIF2, TENT4B, RPSA, NOC3L, RAVER2, DARS1, R3HDM1, RRAGC, SLC25A3, SEC61A1, ANXA2, HEATR6, DSP, RBFOX1, ZFC3H1, HNRNPUL2, ATP5F1A, AHNAK, RPUSD3, H1-10, SURF2, BSG, ALKBH5, RPS6, SFXN3, SRSF10, MTREX, CSRP1, SRPRA, FUS, RPS27, ARPC4, VASP, HSPA1A, SSBP1, MRPL1, DYNC1H1, NBPF10, SECISBP2, MRPL15, SND1, SUPV3L1, PTBP1, HSPA8, BUD13, NFX1, HELZ, MPHOSPH10, THOC1, PDIA6, DDX21, ISY1, SF3B3, SERPINH1, EIF5B, URB1, NOP9, UTP4, FAM120C, NOC2L, THOC3, GEMIN8, ZCCHC7, SNRPA, RBM25, SFPQ, BICC1, CGGBP1, PNN, MRPS27, CTNNBL1, RPS14, NAT10, RBMY1E, PUS1, NAF1, KRI1, SMC1A, AQR, PPARGC1A, HERC5, PPIH, NUDC, YJU2, ALDOC, ZFP36L1, RPL17, NASP, MKI67, GANAB, SRFBP1, UCHL5, THUMPD1, CPT1A, RADX, TRMT10C, DLD, MANF, HARS2, MYO5A, MBNL1, SNRPC, MYO18A, RBM26, RPL31, POLR2I, MRPL22, NSUN5, H4C1, HDLBP, ANXA1, NOM1, ZC3H4, RBMX, MRPS26, POLR2F, IFIT5, EIF3H, WTAP, PCDH20, DHX9, SURF4, FSCN1, MRPL10, NOL7, NPM3, NOL10, TOP3B, WDR36, SPTBN1, EIF4A1, NOP56, BUD23, LGALS1, MRPL39, PPP1R9B, PCNA, ZRSR2, RPL26, RPL19, RTCB, RBM4, PUM2, TNPO1, RPS11, CAPRIN1, EXOSC6, RPS10, COTL1, NOP2, NOP53, FXR2, SCG3, LRP1, H4C8, MRPS28, PABPC1, MCM4, PABPC5, ST13, HNRNPU, NNT, SLC3A2, DAZAP1, FIP1L1, PUM1, TFIP11, RPS19BP1, HNRNPL, RBM39, PPP4R2, ACTN4, TSLIG3A, RBM12B, FRG1, SUGP2, EIF4E, CPNE1, HMGN5, RPS15A, TPD52L2, SCAF1, C19orf47, FASTKD2, DDX54, RC3H1, MYOD1, PCBP4, TRIM25, SCAF11, PPIL2, RPGR, SAMD4B, PURA, DUSP11, FAM50A, CALR, AKAP1, MRPS21, BCLAF1, PRMT7, NCBP2, EIF2AK2, EIF3C, RPL30, HNRNPA1, USO1, LARP4, WDR83, PSPC1, USP5, MFAP1, RPS16, SRP72, CCDC47, C1orf35, ZCCHC17, GARS1, RBFOX2, MSI2, UTP14A, IMMT, SF3A3, ERH, SSBP3, CSTF2, YWHAH, BRIX1, NONO, PSMA1, PTCD3, RPL15, L1TD1, EIF3CL, RPS9, PHGDH, NOMO2, EIF1AX, AKAP8L, CLK3, TPT1, GSPT2, ZC3H10, MRPS31, MTHFSD, VDAC2, MRPS24, LSM1, R3HDM2, MRPS15, HEXIM1, TAGLN2, TCF20, SART1, SF3A2, TUBA4A, NOSIP, RP9, GNB2, GRB2, PSMA7, THOC2, S100A11, RPL9, SARS2, CCT3, RBM17, SEC63, ARL6IP4, MTDH, ABCF1, PRPF19, RANBP1, ATP5PO, FASTKD1, PTDSS1, RSL1D1, UNK, H3C15, RRP1, RPL13, CDK12, ELAVL3, RRBP1, VIRMA, RPL18A, RBM33, CWC27, LMNA, TKT, THOC5, PARN, SRSF6, DCAF13, YWHAQ, PARP1, HLTF, TRNAU1AP, CNBP, CIRBP, PNO1, TOE1, RPL4, PES1, TRMT1, PRPF31, NOL11, GDA, SNRPD1, ATXN2L, PRPF8, MAGOHB, NSA2, PSMA6, KHDRBS2, MACF1, PPIL1, SNRPB, UTP18, RPS19, DDX46, WT1, XRCC6, MCAT, HEATR1, RBM20, TBCA, RBPMS2, NQO1, EBNA1BP2, CLK2, PRMT5, CDC40, EEF1A1, PRPF6, ZNF598, TOP2A, RPL5, EIF4G1, CASC3, TRIP6, KYAT3, PWP1, FDPS, MDH2, SNU13, AARS1, SRPRB, PAFAH1B2, PLRG1, EXOSC2, MEX3B, AFF2, ZNF385A, MYH9, CPSF7, SNRNP48, HPRT1, MACROH2A1, UBA1, MRPL54, FAM120A, MRTO4, KHDRBS3, PPIB, SRRM3, METAP2, DDX55, HDGF, DKC1, VCP, NPM1, CFL1, GSTP1, ADARB2, TBL3, STAU2, POLDIP3, HNRNPUL1, GTPBP4, RARS1, CSDE1, RPL22, RPL10, PAPOLB, BAG4, EIF4ENIF1, LYAR, H1-5, TNS1, HMGN2, BST2, SLC25A5, PTCD1, WDR25, SRPK2, TPM4, MCM5, RBBP6, EXOSC10, ACAA2, DPYSL2, ZNFX1, ZCCHC8, RPS15, LOC102724594, ILF2, MGST3, XAB2, DNTTIP2, RPLP1, RAB10, NLRP11, KIF1C, GLRX3, ADK, UTP3, GNL3L, TEX10, MRPL45, ALDH6A1, MEX3D, HNRNPH2, FSAF1, SPEN, RPS3A, POLR2B, PPIL4, RBMXL1, LGALS3, CELF2, APOBEC3B, PRPF18, EIF4E2, ZMAT5, FUBP1, TDRD3, MKRN1, SRSF1, LSM14B, SNRPB2, ARHGEF1, PELP1, RPS7, REPIN1, NCOA5, EXOSC4, TUFM, EIF4B, CCDC59, TPR, NDUFV3, ZCCHC24, SRSF8, PPWD1, MRPS30, GTF2E2, AATF, IFI16, ERAL1, RPS27A, PAK1IP1, GTPBP1, ZC3H7B, MRPS14, EIF4G3, HNRNPF, PRDX4, ADARB1, MRPL19, RTF1, ALPI, EED, MAGED2, FASTK, ROCK2, CSTB, TRA2A, CPSF4, DHX38, MRPL44, RPS8, NAA15, EIF1B, GRSF1, SART3, HNRNPD, NUFIP2, ZNHIT6, SOAT1, RPS21, MBOAT7, BOP1, HSD17B4, ALG13, SRSF11, TENT5A, POLR2H, USP39, WDR33, SLTM, PHAX, EIF2S3, IFIT2, TRIM71, CAVIN1, SRP68, RPS26, RPS25, TGS1, TSEN54, DNAJC8, BTF3, CLK1, MRPL20, HSPA9, CCT6A, H1-3, PRPF3, HSPH1, ELAVL2, CTNNA1, CORO1A, RNPC3, RPF1, FAM32A, APOBEC3C, MRPL14, YWHAB, RRS1, CBR1, CWC25, JUN, LTA4H, FBLL1, CDC42, DHX34, TFRC, POLR2G, SPTAN1, DDX49, SF3A1, HSPA1L, HNRNPR, FCF1, FBRSL1, CCDC124, PKN2, DIS3, GEMIN6, RAC1, DHX16, EIF4A2, NME1, HNRNPC, PCBP1, SNRNP70, DAZ4, RBM22, PRDX2, FKBP3, MRPS12, G6PD, KTN1, SAP18, PPAN-P2RY11, RPL37A, TARDBP, LSM7, FNDC3A, HNRNPA0, RBM5, RBM24, CAST, CHORDC1, EEF1G, ALDOA, NMD3, CCT2, ANXA7, YTHDF1, PFN1, ZC3H8, UPF3B, RAB14, EIF3A, ANXA6, CPSF3, SUCLG1, APOBEC3H, CELF1, SERBP1, RPL18, IGF2BP1, PSMB3, TRMT1L, ACIN1, HDAC2, RBM19, RPL6, C1QBP, PNPT1, ARCN1, TRIM56, BRDT, NOMO1, TCP1, MRPL32, PURG, SURF6, IQGAP1, MEPCE, IPO5, SRSF2, SLC16A3, LUC7L3, DDX51, PABPC4, HSD17B10, TRMT2A, RCC2, DHX32, EDF1, MBNL3, PUS7, CCDC137, DZIP3, SLC7A5, H1-4, PRPF38A, G3BP1, SMC4, TFAM, URB2, RPL28, TSEN34, DDX50, RPL22L1, MRM1, CLP1, SYNCRIP, MRPL21, SLBP, KCTD12, THOC6, NAP1L1, CLNS1A, NUCKS1, RBM11, UBE2N, FNDC3B
Column: 41525_2020_159_MOESM11_ESM.xlsx-all_RBP_genes-Supplementary_Data_10_Differentially_expressed_genes_between_the_IR_clusters
Caption: clusters, we performed differential gene expression analysis comparing the two IR clusters (Supplementary Data **10**)  Supplementary Data 10

Genes (256): TNPO1, TIA1, ZFC3H1, TSEN2, HLTF, PRR3, DNAJC2, PAFAH1B1, CHTOP, SSB, DHX34, HNRNPLL, SRSF11, IQGAP1, CANX, CDC42, NXF1, DNAJC8, GEMIN5, TCERG1, PRPF3, PNN, CLK4, MBNL2, NAF1, SRRM2, HSPA8, RBM34, SLU7, DDX47, SF3A3, ADD1, SFPQ, CIRBP, FYTTD1, RDX, MACF1, YLPM1, MYO5A, CPSF2, RAB14, S100A4, LRP1, ACAT1, RBPMS2, DMGDH, PABPC4L, EIF4G3, ARHGEF1, SLBP, ZC3H11A, CAP1, GTPBP10, MTHFSD, PRMT5, XRCC5, GNL3L, ZCCHC24, NOL12, ATXN2L, NAA15, ZMAT2, SLC7A5, ZRANB2, RAP1A, NUP42, SAFB2, RBM25, RRM1, SUPT16H, ANXA6, SRSF2, PSMA6, DDX55, ALG13, APEH, TRMT1, POLR2H, SYNE1, ACIN1, PAFAH1B2, TIAL1, ANKHD1, MATR3, MAP4, NOMO2, ZC3H8, RNPC3, BCAS2, CLK3, CWC25, TSLIG3A, DYNC1LI1, RAB10, DDX3X, EIF4G2, ESRP2, CLK1, SRSF5, MCM6, EIF4E, SEC23A, ACTN1, DDX56, TRIM25, PRKDC, RBM7, RBFOX2, LSM3, AKAP8L, NUCLEOLIN, PHAX, PABPC5, EIF2S1, SNRPA1, EIF5B, SNRNP70, KCTD12, DDX1, DHX29, SNTB2, CLK2, MFAP1, FNDC3B, G3BP1, HNRNPK, KRI1, STT3A, SARNP, NOL3, MTDH, TCEA1, PRPF40B, MRPL15, SPTAN1, SRPRA, NUP160, SNRNP48, TFAM, PRPF4, RBM14, DDX6, CSTF1, CSDE1, PTBP2, NOMO3, COASY, ANXA1, EIF2AK2, CAPRIN1, XRN2, ILF3, TPM4, GANAB, ENOX1, HNRNPH1, HNRNPH2, FLNB, RBM5, RBM33, TSLIG3B, ARL6IP4, POU5F1, TRPT1, LUC7L, R3HDM1, TNS1, PGAM1, NOP2, LUC7L3, RBM15B, GDI2, IPO5, HADHB, RBM23, COL14A1, DDX17, DIDO1, FLNA, PPWD1, RPL22L1, FCF1, U2AF1, PCF11, YWHAQ, SRSF6, TSEN54, RTF1, TRMT2A, SMC1A, NOMO1, ZC3HAV1, DDOST, CELF6, HUWE1, SRP72, SRRT, HNRNPR, YWHAG, ETF1, ZNHIT6, FSAF1, ADARB1, PGD, PCDHGA9, PABPN1, ARCN1, EIF4A1, CPNE3, QKI, SRPK3, PRPF39, ZCCHC8, MDH1, PSMC1, PDIA6, YWHAB, DUS3L, UBFD1, RC3H2, DAZAP1, SUGP2, MAT2A, RBMS3, STAU2, LSM14A, AHNAK, VIRMA, ZNF207, SNRNP40, NMD3, MAPRE1, PTDSS1, CSTF2, DDX10, RBM6, RBM39, PARK7, TRA2A, HNRNPDL, BUD13, YWHAZ, U2AF1L4, PPP1R8, API5, DDX51, STXBP1, ZNF138, RTN4, DYNC1H1, DHX57, UNK, THRAP3, SNW1, DPYSL2, PTCD3
Column: 41525_2020_159_MOESM11_ESM.xlsx-259_Sig_RBP_genes-Supplementary_Data_10_Differentially_expressed_genes_between_the_IR_clusters; 41525_2020_159_MOESM18_ESM.xlsx-PDAC_Only-Supplementary_Data_17_Comparison_of_significant_RBPs_between_PDAC_KIRC_and_PRAD
Caption: clusters, we performed differential gene expression analysis comparing the two IR clusters (Supplementary Data **10**)  Supplementary Data 10

Genes (255): COASY, RBMS3, PRMT5, SEC23A, RBM6, PCDHGA9, HUWE1, ANXA6, SRPRA, SNW1, TCERG1, EIF4G3, MFAP1, DYNC1H1, DDX17, DDX6, IPO5, HNRNPLL, MTHFSD, PTBP2, PGD, RTF1, PAFAH1B2, PRPF3, POLR2H, TNPO1, ZNHIT6, UBFD1, YWHAQ, PSMA6, LUC7L3, DDX51, LSM14A, SRPK3, CLK1, HSPA8, KCTD12, SNRNP48, EIF4G2, HNRNPDL, EIF5B, SRSF6, TRPT1, MAP4, DNAJC8, SYNE1, RBM15B, SUGP2, MACF1, ACAT1, CDC42, MBNL2, ZC3H8, STXBP1, NXF1, TNS1, ARHGEF1, DIDO1, DNAJC2, SNRNP70, HNRNPH2, TSEN54, PRPF39, SMC1A, R3HDM1, DHX29, HNRNPR, DDX1, GDI2, FCF1, SRSF11, MAT2A, ZCCHC24, RBM39, SRP72, RBM23, PABPN1, PDIA6, PRPF4, ANKHD1, EIF4A1, ARL6IP4, NOMO3, RPL22L1, PPWD1, ANXA1, SNTB2, PAFAH1B1, RBM14, TRMT1, NAA15, CWC25, TFAM, PTCD3, FYTTD1, SLC7A5, RNPC3, PRPF40B, NUP42, CPSF2, DDOST, G3BP1, NOMO1, XRN2, MAPRE1, XRCC5, DUS3L, MDH1, RRM1, ILF3, RBPMS2, DMGDH, PTDSS1, TRMT2A, TRA2A, CHTOP, ZNF138, ALG13, RBM34, S100A4, RBFOX2, EIF2S1, DHX34, SRRM2, BCAS2, DDX10, MRPL15, HNRNPH1, SRRT, U2AF1, CPNE3, TSEN2, FLNB, CAPRIN1, SLBP, PHAX, MYO5A, NOL3, PNN, NUCLEOLIN, ZFC3H1, ZCCHC8, TPM4, RBM33, YLPM1, HADHB, MCM6, TIAL1, DDX47, TCEA1, PABPC5, PSMC1, RBM7, NOL12, RAP1A, CELF6, POU5F1, GANAB, RC3H2, NUP160, ACTN1, HLTF, CANX, FSAF1, SPTAN1, GNL3L, LRP1, THRAP3, SSB, ARCN1, DAZAP1, DDX55, VIRMA, PARK7, API5, YWHAB, EIF2AK2, U2AF1L4, NMD3, ACIN1, UNK, PGAM1, GTPBP10, RDX, TSLIG3A, CLK2, TIA1, SUPT16H, FLNA, TSLIG3B, DPYSL2, BUD13, COL14A1, LUC7L, IQGAP1, SRSF5, ZNF207, CLK3, GEMIN5, NAF1, ZC3HAV1, PRKDC, AKAP8L, STT3A, ZMAT2, RBM5, CLK4, SF3A3, PCF11, EIF4E, ZC3H11A, CSTF2, SLU7, SRSF2, MATR3, SAFB2, HNRNPK, NOP2, DHX57, RAB10, YWHAG, SARNP, CSDE1, TRIM25, ENOX1, PPP1R8, DYNC1LI1, YWHAZ, PABPC4L, SFPQ, ETF1, ATXN2L, SNRPA1, QKI, ZRANB2, PRR3, APEH, KRI1, CAP1, SNRNP40, ADD1, CIRBP, MTDH, RBM25, AHNAK, RAB14, STAU2, FNDC3B, DDX3X, ADARB1, LSM3, ESRP2, CSTF1, RTN4, DDX56
Column: 41525_2020_159_MOESM11_ESM.xlsx-259_Sig_RBP_genes-Unnamed_1
Caption: clusters, we performed differential gene expression analysis comparing the two IR clusters (Supplementary Data **10**)  Supplementary Data 10

Genes (25): U2AF1, RBM5, ESRP1, HNRNPA1, SRSF2, PTBP1, HNRNPM, RBM10, QKI, RBM4, ZRSR2, TRA2B, SRSF10, SRSF5, HNRNPK, SF3B1, ESRP2, SRSF1, HNRNPA2B1, HNRNPH1, SRSF6, PRPF6, RBFOX2, SRSF3, RBM6
Column: 41525_2020_159_MOESM11_ESM.xlsx-Cancer_related_splicing_factors-Unnamed_1
Caption: clusters, we performed differential gene expression analysis comparing the two IR clusters (Supplementary Data **10**)  Supplementary Data 10

Genes (18): GNL2, UPF3A, NBAS, SMG8, UPF2, DHX34, SEC13, UPF1, PNRC2, UPF3B, SMG1, SMG6, SMG5, MOV10, RUVBL1, SMG9, SMG7, RUVBL2
Column: 41525_2020_159_MOESM11_ESM.xlsx-NMD_pathway_genes-Unnamed_1
Caption: clusters, we performed differential gene expression analysis comparing the two IR clusters (Supplementary Data **10**)  Supplementary Data 10

Genes (211): GANAB, TMEM259, AKAP8L, DCAF8, NHLRC3, EPS8L2, GDI1, DNAJA4, RHBDF1, MLLT6, ERVK3-1, GBA2, MTMR3, ABCD4, LZTR1, SRRT, SLC38A2, ASB6, CENPT, ACADVL, ARGLU1, AKAP17A, STK38, TMEM120B, UBE2G2, COG4, GSAP, LENG8, USF1, TSC2, SUN1, CDK5RAP3, PTCD3, PIP4K2B, CPSF1, TIA1, TOP3B, COQ6, PHYKPL, SH3BP2, TUG1, APBB3, PARP6, PTPN23, SRRM2, RBM39, CLK2, PHKA2, ATG16L2, SRSF1, FHIP2B, LUC7L3, CDK10, THOC1, POFUT2, TRPC4AP, ZMIZ2, SPPL2B, TPCN1, PAN2, DDX17, RHOT2, CIAO3, MAU2, ZSWIM8, CYTH1, SRSF2, CD46, HNRNPH1, NAXD, MMS19, EWSR1, IRF3, IST1, PCGF3, UBA7, CDC42SE1, TMEM63A, GATAD1, HNRNPL, IKBKG, ACIN1, ORMDL1, SLC17A9, THOC2, INTS3, GGA1, TIAL1, WSB1, COX11, SRRM1, LETMD1, MST1R, SH3GLB2, DMPK, SFXN3, DVL3, FAM156B, QTRT1, DMAP1, TRMT2A, ILF3, ZNF316, ACTR1B, TYK2, PDCD2, SPSB3, SELENOO, SRSF5, DPH7, TRMU, FCHSD1, ATG4B, LDB1, RSAD1, NISCH, TTC14, WDR59, APEX1, ATP13A1, DCAF5, EOLA2, ARFGAP1, ANKRD13D, LMBR1L, MAN2C1, GGA2, CMTR1, OGT, FUS, PLCG1, INPPL1, NDOR1, FAM156A, ZDHHC8, COX20, MFN1, TANGO2, CTTN, EDC4, YJU2B, ZRANB2, CYBC1, CDK2, PWWP3A, NPEPPS, WDR73, DGKA, RBM6, HDAC6, STAT6, CCNL2, OSGEP, DDX55, MFSD8, SMURF1, FBXO9, NUBP2, PHKG2, FAAP100, LLGL2, RXRB, DDX5, RBM5, LUC7L, FHOD1, MUS81, STAT2, SF3B1, IKBKB, STX4, MARCHF6, WDR55, ANGEL2, THBS3, FYRD1, U2AF1L4, TARBP1, AUP1, C1orf174, KHDC4, PRPF39, IP6K2, RABGGTB, SLC37A4, NEK9, RAD9A, TRPT1, GTPBP2, LPIN3, ECHDC2, ANKZF1, MSL3, DENND4B, OXA1L, SLC25A28, ERCC3, CCNL1, MAT2A, CUL7, TUBGCP6, PLXNB1, TRADD, EXOSC2, TAF1C, CEP170B, NSMF, SUPT7L, METTL17, MICALL2, STRADB
Column: 41525_2020_159_MOESM11_ESM.xlsx-262_IR_events_genes-Supplementary_Table_10_Differentially_expressed_genes_between_the_IR_clusters
Caption: clusters, we performed differential gene expression analysis comparing the two IR clusters (Supplementary Data **10**)  Supplementary Data 10

Genes (856): RRAGC, RBMXL1, VCL, IMMT, CPNE3, H1-3, MRPL42, YBX2, RAN, TRNAU1AP, YWHAZ, SF3B3, RAMAC, HACD3, DUS3L, PHB1, CPSF2, MTCH2, TRMT1L, NOMO1, RBM6, SRPRB, RTCB, RNPC3, YARS1, MRPL54, IFIT5, SRSF11, JMJD6, MEX3A, WARS1, GPI, PUS1, EIF3H, SF3B2, DDX1, ACAT1, HSPA1L, PSMA1, TBL2, CPSF7, METAP2, DYNC1LI1, GRSF1, BTF3, ACSL3, HUWE1, ARHGDIA, PRPF3, DAD1, LSM3, CCT6A, CELF3, RAVER2, ELAVL2, DDX21, ZC3H7B, ACTR3, DSP, PPARGC1A, GOLGB1, TRA2B, CSTF2T, HNRNPC, HNRNPK, SLU7, MRPL3, RPL22L1, HMGN2, KHDRBS1, DHX15, ELAVL1, PDIA3, SRFBP1, TOP1, TENT4B, CCT4, DDX18, SRP72, CPSF6, PCBD1, XRCC5, LDHB, AKAP8, PUF60, TNPO1, NUP155, POLR2B, DDOST, AKAP1, DDX20, EIF3L, SRP14, THRAP3, VDAC2, ROCK2, NSA2, MANF, RBFOX2, TUT1, RARS2, CDC40, PRDX1, CPEB3, SSR1, DDX46, ZRSR2, RPN1, SNRNP70, NCBP3, MOV10, SRSF10, HADHB, DHX29, HNRNPLL, NOL11, PRDX2, PCF11, CSTF2, CSDE1, PRPF8, PRMT7, GOT2, MRPL15, ZCCHC8, PLRG1, DHX9, PSMA6, TRIM56, CGGBP1, RAP1A, ZC3HAV1, NXF1, PDIA6, MDH2, RPL15, OTUD4, EIF3A, SNU13, WDR83, SUPT6H, RALYL, CFL1, HTATSF1, ANKRD17, SNRNP27, ZC3H13, VCP, NUCKS1, HNRNPA1L2, SMU1, MRPL1, CNOT4, EZR, PPP2CA, SND1, FKBP4, IQGAP1, CCDC47, THUMPD1, PPP2R1A, EIF5A2, FLNB, DDX56, DNTTIP2, PRPF40B, YWHAG, TUFM, GEMIN5, ZC3H8, LSM6, RPL22, CTNNA1, LRPPRC, G3BP2, ZFC3H1, SUPT16H, DUSP11, NOL12, WDR75, MTPAP, YARS2, R3HDM1, EIF3C, SEC22B, PAPOLA, GSPT1, ETF1, EIF1AX, MRPS11, EIF4A1, EIF4G1, NAT10, MYEF2, RBM34, RBM27, EEF2, SCAF11, PES1, PGAM1, TCEA1, EIF5, NUP160, ANXA7, DDX51, TSLIG3B, GTF2F2, TGS1, SRP54, UTP15, CSTF1, CPSF1, HSD17B4, ZMAT3, PRPF39, SMC1A, RTF1, CCDC137, UTP23, MRPL10, POU5F1, SDAD1, ZFR, HSPA9, MBNL3, NOP58, C1orf35, RAB14, SF3A3, SRSF5, HSPA8, PPIL1, RAB10, ZC3H10, DDX47, SECISBP2L, ALKBH5, RBM26, CDC42EP4, NAP1L4, CRNKL1, TFB2M, EIF2S2, GRN, HNRNPA1, SLBP, DDX50, SCG3, FASTKD2, HSP90B1, NCBP2, MRPL19, HMGB1, THOC7, RAB7A, CISD2, SUGP2, RAVER1, PPAN, RTRAF, MRPS14, FAM32A, SORBS2, BOP1, RPL21, PLS3, DEK, GPATCH4, FKBP3, UTP14C, AARS1, HPRT1, YTHDF2, XAB2, SEC61B, G3BP1, WDR3, POLR2F, NGRN, DDX17, FYTTD1, U2AF1L4, PARN, DCD, VDAC3, LAMP1, HLTF, CLK3, LSM7, BRDT, SUB1, DNAJC8, SUMO2, MKRN1, EIF2AK2, DDX3X, DDX55, MSI1, THOC6, PNO1, CCT2, LSM14A, UBE2L3, EIF4E, UBE2N, CWC27, SOAT1, RBBP6, EIF2A, SNRPN, PARP12, UTP18, ERI3, FAM120A, SSRP1, POLR2A, KPNB1, RPP25, NAF1, ILF3, ZMAT2, BMS1, SRSF9, MDH1, FBRSL1, MTREX, SNIP1, MKRN2, MRPL37, GCN1, PPP1R8, MEX3C, PHAX, STIP1, CORO1C, MRPS7, NBPF10, PPP2R2A, MRPL44, TOP3B, MATR3, TACO1, KHDRBS2, MRPL45, ZCRB1, MTHFSD, HERC5, CORO1A, NOL8, PRPF6, RBM4B, CHORDC1, SRRT, CHCHD1, FSAF1, DAZAP1, SF3B5, SRPRA, RBM46, SRSF7, ISG20L2, ZNF622, ABCF1, SRSF2, GRB2, PDCD6IP, SRRM4, EEF1A1, SNRPA, ADK, CPEB1, WBP4, CAND1, TMEM33, UTP3, VDAC1, NMT1, GEMIN8, GIGYF2, NOLC1, PSIP1, RBPMS, EFTUD2, KYAT3, PPP1CC, API5, PARP1, LARP4, PCBP1, PAFAH1B1, GPATCH1, MFAP1, C1orf52, RBM47, RBFOX3, PRPF18, CELF6, SLC25A3, SNW1, LLPH, RTN4, CCT7, CPT1A, APEX1, MBNL2, HDAC2, RIMS1, FCF1, SEC23A, BAG4, ARF1, IARS1, SNRPB2, DDX24, RSL1D1, HSPG2, CAP1, SRRM1, FIP1L1, TSLIG3A, MAPRE1, NOP9, LSM10, PKM, RPS13, CAPRIN1, CNBP, PHF6, RPF1, NOMO2, EIF1B, SAP18, PCNA, SERBP1, DPYSL2, MRPS18C, BZW1, RBM45, CCT5, CEBPZ, ACTB, ATP5F1C, NHP2, UTP6, SNRNP40, ARL6IP4, WDR77, LTA4H, TRIP6, HSPA5, POLR1F, DDX28, PTBP2, UCHL5, QKI, RNPEP, DDX5, MRPS24, DHX36, ARHGEF1, UGDH, YWHAQ, CLNS1A, KRR1, KRI1, SPTBN1, RBM39, EIF4G2, IPO4, TSEN54, MYO5A, VPS35, FNDC3A, NASP, RAC1, MRPS27, FASTK, KHDRBS3, ZNFX1, CCT3, NCBP1, PGD, CLK1, SURF4, KTN1, NOL7, SCNM1, XRN2, GTF2F1, XRN1, PRR3, RBM28, ERH, TEX10, RPL10A, URB2, CANX, NMD3, H1-0, RRBP1, PPWD1, CCAR1, PRPF19, PAFAH1B2, SLC25A5, ILF2, NUP42, CALR, SRPK2, TSEN2, SBDS, NARS1, FASTKD5, YWHAH, IPO7, KCTD12, DHCR7, CBR1, LARS1, NPM1, FDPS, FMR1, UNK, NNT, WDR25, PHF5A, USP5, DIS3, PABPC4L, ATP5F1A, ASCC3, ZCCHC17, PPA1, CLTC, CSRP1, SF3B1, FARSA, TPI1, RBM4, EIF4G3, MRPS30, ATXN2, FXR2, MYH9, MRPL4, ARCN1, YWHAB, UTP4, CDK12, SRP68, LRRC47, PAK1IP1, SEC61A1, LGALS3, JUP, USO1, UBA1, THOC1, ZNHIT6, CNN3, HNRNPU, LUC7L3, RBM23, SLC25A6, ATXN2L, GLRX3, ABCD3, CPEB4, MAGED2, TIAL1, HNRNPA2B1, CDC42, TRMT2A, TRMT10C, UPF1, SAFB2, PNPT1, PRDX4, SNRPA1, PRDX6, NUDT21, PRPF4, EIF2S1, PRKRA, CTNNBL1, DDX10, FRG1, NUCLEOLIN, YTHDF3, CLP1, RRM1, GTPBP10, METTL16, TNRC6A, PTDSS1, ANXA6, POLR2K, TSR1, GDI2, ST13, DHX30, PUM1, EIF1, TNS1, DDX23, PSMB5, SMN1, PRMT5, ZC3H15, MRPL39, HNRNPF, ZNF598, RDX, USP7, EWSR1, POLR2H, MRPL11, C11orf68, MRPS23, CPSF3, R3HDM2, NAA15, SUMO1, TRMT1, IPO5, MECP2, FUS, EIF3D, UBE2D1, ARPC4, TIA1, DDX6, FNDC3B, ACIN1, RBM8A, ZNF579, PWP1, MRPL13, ERAL1, TSFM, SARS2, SEC23IP, EIF5B, APOBEC3B, STAU1, NOL10, ACAA2, ANP32A, SF3A1, PABPN1, HSP90AA1, SLC25A11, TXNL4A, ZNF326, NOP56, STAU2, UBFD1, LASP1, TCERG1, CHD2, UTP11, PEF1, RBM33, CHTOP, APEH, ALDH6A1, RBM15B, MRPS28, AHCY, USP39, DDX27, SRPK3, PRPF38B, NOMO3, HSPD1, GSPT2, GRWD1, NUDT16L1, EPRS1, PAICS, RBM25, GANAB, MBNL1, CNOT1, NVL, TPT1, NOP14, POLR2D, SRSF8, SF3A2, CSNK1E, FXR1, PEBP1, NONO, PCID2, LRRC59, GFM1, SPTAN1, ACLY, MSN, DLD, MSI2, HDLBP, ERP29, ATP1A1, PGK1, RBM12, COL14A1, RSRC2, RPL7L1, RBM5, XRCC6, TCP1, DHX8, MRM3, CKB, DHX32, OLA1, CLK4, DDX52, PSMC1, PRPF40A, RBPMS2, CDC5L, GTPBP1, TRMT6, APOBEC3H, RC3H2, HNRNPA0, RRP15, CACYBP, NOP2, TFAM, TRA2A, POLDIP3, HNRNPH1, EIF4A2, RPUSD2, KARS1, EIF4H, PSMA7, RBM22, KIF1C, ANKHD1, CLK2, SDHA, MAP4, NOL3, EIF4B, CPNE1, CAST, WBP11, CRKL, TSNAX, YBX1, HINT1, RBM3, SFPQ, PURA, DARS1, MACF1, TLN1, YWHAE, HSP90AB1, SRRM2, EPPK1, STT3A, DNAJC21, C1QBP, AKAP8L, SYNCRIP, ALDOA, ZC3H14, SNRNP200, SEC63, TARS1, MRPS35, SEC24C, DHX34, ZC3H11A, PRKDC, HNRNPR, UPF3B, STRAP, POLR2C, MTDH, SNRPD1, DNAJC17, AQR, PUM2, TFIP11, HNRNPUL1, USP10, MYO18A, RBM19, SUCLG1, AEN, CS, SRSF6, UBC, STRBP, RBM17, FUBP3, HNRNPM, LUC7L, SNTB2, ZRANB2, RBM41, ADD1, MEPCE, RSRC1, DCAF13, ACTN4, PABPC5, INTS6, DIAPH1, ADAR, SRSF4, DYNC1H1, C12orf43, FAM133B, UTP20, ZCCHC24, DNM1, PTCD1, TRUB2, CCDC86, RBM7, DHX16, SLC3A2, PPIL4, H1-4, TES, RPS27L, PNN, NIP7, ATP5PO, ZFP36L2, HNRNPH2, PPP4R2, DBR1, PPIA, RARS1, TARDBP, MYBBP1A, U2AF1, EIF4A3, VIRMA, MCM3, ANXA11, YLPM1, RPS3A, SARNP, POLR2L, BCAS2, VPS29
Column: 41525_2020_159_MOESM18_ESM.xlsx-KIRC_Only-Unnamed_7
Caption: significantly different expression between the clusters (Supplementary Fig. 4d and Supplementary Data 16 and **17**)  Supplementary Data 17

Paper: PMC7733475 (part 5 of 6)
